Paper: PMC10717271
Source: Rummagene, which extracts columns of genes from supplementary tables. Genes are given as human symbols even where the study used another organism, and not in the table's order.

Column: 12943_2023_1892_MOESM4_ESM.xlsx-IPA_Upstream_KP_vs_KPU-IPA_upstream_regulator_analysis_KP_vs_KPU
Caption: CREB signaling, basal cell carcinoma signaling, stem cell pluripotency, and EMT (Fig. 3F; Table S**4**)  Additional file 4: Table S4
Genes (232): FOXA1, EP300, NFKB2, ZEB2, ZBTB48, HOXA10, NKX2-5, GSC, GLIS3, PITX2, HDAC4, ESRRB, NFIX, TCF7, IRF3, BCL11B, EED, EMX2, EHF, HAND1, TCF25, REST, ASCL1, FOXC1, HOXC6, WWC1, SKI, TP73, CARM1, NFIB, JUN, SOX4, FOS, SPDEF, TSHZ3, NCOA4, ETV1, IRX4, POU3F3, FOSL1, TLX3, ZFHX3, HDAC2, ARID2, LEF1, MYOG, SOX17, TBX3, NFATC3, CAMTA2, ZNF217, TTF1, PAX1, LHX8, MSX2, GLI1, SOX3, MEF2C, CEBPD, HDAC9, EGR2, NCOA1, NFIA, NANOG, DLX5, CUX1, TAF4, KLF11, EHMT2, SMAD2, CREBBP, POU4F2, FOXI2, NKX6-1, RUNX2, CTNNB1, OLIG1, KLF4, SOX9, FEV, BHLHE40, POU4F1, KAT5, ZNF282, PTTG1, ZIC2, NKX3-1, EN1, PIAS1, MESP2, SS18, ATN1, RELA, MYCN, OTX2, ZBED6, MTPN, BARX2, HAND2, GATA3, SOX2, TBX5, ZNF410, MESP1, MED16, MYC, MECP2, FOSL2, STAT3, RUNX1, ZNF202, HMGA1, ISL1, HEYL, PAX6, SNAI1, PIAS4, HES6, DACH1, POU5F1, GLI3, TP63, TWIST2, TCF7L2, NFATC1, DLX1, NEUROG2, NEUROG3, ZFPM2, HNF1B, ZNF260, PDX1, INSM1, HMGB2, NFIC, SNAI2, FOSB, FEZF1, RBPJ, HES1, SMARCA4, ISX, MEF2D, PTF1A, AIRE, PAX3, KLF15, TFAP2C, SMAD4, CDX1, PAX4, LHX1, ONECUT1, GCM1, PHOX2B, VHL, PPARGC1B, GATA6, GSX2, SOX10, PROX1, NEUROG1, NOSTRIN, PITX3, GATA4, CDKN2A, FOXM1, POU3F2, ARX, DLX2, MEIS2, RCOR1, KLF2, MNX1, DMRT1, CDX2, HNF4A, ZNF536, HNF1A, EZH2, NKX2-1, ELF3, MYOCD, ZEB1, TWIST1, ATF1, EN2, MRTFB, MYB, HTT, MRTFA, FOXD1, MAFA, NOCT, PPARGC1A, GATA5, DLX6, SP3, CEBPB, NEUROD1, ERG, TCF7L1, CREB1, NFATC2, PRDM1, PAX2, NFAT5, CDX4, SOX7, GATA2, NFKBIA, DMRT3, FOXA2, DNMT3L, MEN1, OLIG2, DNAJB6, TEAD4, SMAD3, GLI2, SMARCD1, ETV5, CTCF, CEBPA, SP1, EGR3, NKX2-2, MDM4, EOMES, NPAS1, MED13, ERF

Column: 12943_2023_1892_MOESM4_ESM.xlsx-IPA_Upstream_LUAD_vs_LUSC-IPA_upstream_regulator_analysis_LUAD_vs_LUSC
Caption: CREB signaling, basal cell carcinoma signaling, stem cell pluripotency, and EMT (Fig. 3F; Table S**4**)  Additional file 4: Table S4
Genes (451): HMGN1, OTX2, GTF2B, HDAC4, DBP, TAF4B, KDM5B, EHF, GLI1, COPS5, ARHGAP35, NKX6-1, ERF, HDAC1, YBX3, MYF6, TEF, TP73, RFX3, LMO2, RUNX1, DLX3, HOXB2, KMT2D, NKX2-6, ARNT2, CREB1, ISL2, NANOG, CALR, OLIG1, NEUROG2, GRHL3, SS18, FEV, TBL1X, TADA3, FOXA1, YY2, GBX2, NFKBIZ, ASB4, ATF2, EN2, TTF1, RELA, SNAI2, HNF1B, ETS1, MAFF, MAF, EGR3, GATAD2A, ZFHX3, MSX2, TCF7L2, LEF1, POU2F3, FOXC1, IRF6, GATA2, SMARCA1, HEYL, EPC1, SMARCC2, HNF1A, BHLHE40, FOXA3, ZNF746, E2F5, HLF, HNF4G, PITX3, SMAD7, FHL2, NKX3-1, EBF2, MDM2, MED1, NOCT, MECP2, MYOG, HOXD9, GATA6, ETS2, KLF2, EN1, NFIA, TLX1, KLF5, KLF1, TBX19, TCF3, FOXG1, EMX2, MEF2A, EHMT1, ONECUT1, JUND, ZNF202, NHLH2, TFAP2E, ZBTB16, FOXA2, EED, FOXO3, GATA4, TFCP2, HOXD11, BARD1, NOSTRIN, REST, SMAD2, GLI3, BCL3, HOXC8, SOX15, ID1, TAL1, CEBPZ, CREBBP, TRIM28, NUPR1, FOXO1, CRX, NEUROD6, GATA3, PDX1, SP4, POU4F1, PITX1, NKX2-8, CEBPE, HAND1, MDM4, HES1, NOTCH3, BHLHA15, PKNOX1, NFYC, RBPJL, PLAGL1, PAX3, ZBTB48, PLAG1, PTF1A, EPAS1, HESX1, MED13, MEIS2, SREBF2, PPP1R13L, MAML1, SOX8, H2AX, TAF4, ASXL1, SOX3, PIAS1, PRDM1, GATA1, PAX1, BCOR, WT1, ETV5, TAF1, HOPX, LHX2, ZEB1, HTT, POU3F2, KLF6, BMAL1, ETV1, HOXA10, SMAD4, CBFB, PAX7, PAX2, FOSL1, HAND2, NCOA3, CTCF, SMARCA4, SOX10, RNF2, SHOX2, SIX2, HIF1A, SIX1, IFI16, KLF9, FOXI2, TEAD4, NACA, HOXD4, MRTFB, EZH2, LDB1, HMGB2, NEUROG3, IRF2, JUN, RBPJ, CREB3L1, SREBF1, SMARCA2, PHF1, POU4F2, NKX6-2, WDR77, PHOX2B, WWTR1, BRCA1, MAZ, OTX1, EGR2, ZBTB20, MNX1, POU5F1, EOMES, BMI1, NFKB1, HOXA11, USF2, ERG, CDX2, MYOCD, INSM1, SOX9, NFATC3, MSX1, ATF1, DLX5, LMX1B, TERF2, HDAC2, TFAP2B, NCOR2, KMT2A, FOSB, NCOR1, NRIP1, NFATC1, NFATC4, NFIC, SRF, ARNT, GATA5, TCL1A, COMMD3-BMI1, NFIB, HNF4A, MYB, ID2, GSX2, MYCN, NKX2-5, MRTFA, ZFP36, TAF10, PPARGC1A, SPDEF, NFKBIA, CEBPD, FOS, NEUROD2, CBX5, ACTN4, NKX2-1, ASCL1, N4BP2L2, CTNNB1, DNAJB6, STAT3, FOXL2, TBL1XR1, KAT5, CTCFL, RB1, YBX1, ESRRA, POU1F1, POU3F1, TLX3, HOXC9, DLX6, CCNH, ZNF740, POU2F1, NCOA1, YY1, ZNF410, MAFB, STAT6, PHOX2A, CARM1, CREM, ZFPM2, DACH1, TFAP2C, MYOD1, ZBTB7B, NFIX, ZNF750, HR, FOSL2, SMAD3, PA2G4, SOX1, NOTCH1, HMX2, TLE5, HHEX, SIX3, GFI1, KLF4, MESP2, NFKBIB, MESP1, HOXB13, MBD2, TDP2, SIX6, AHRR, SMARCB1, BRMS1, BARHL2, E2F1, TFAP2A, SUB1, SNAI1, CCND1, HOXB6, GLI2, NKX2-3, NFAT5, NEUROD1, ARID1A, DLX2, JUNB, TCF7L1, CEBPB, VHL, EGR1, MYF5, GLIS3, SOX2, MLLT1, ZIC1, NFATC2, BPTF, GMNN, HOXB9, DMRT1, PRDM5, RUNX2, FOXE1, MEIS1, PITX2, TCF21, KLF17, SOX7, EID1, NCOA2, STAT5A, USF1, DUX4, HOXD1, TWIST1, EP300, NFE2L2, SKI, TCF15, TSHZ3, PROX1, HES6, STAT1, ETV3, E2F3, NEUROG1, ATF4, HOXC11, SIRT1, TCF7, GRIP1, CBX2, CDX4, ELF3, HDAC5, PHB2, FOXD3, ISL1, ZSCAN21, STAT5B, SIM2, MED12, HOXA5, TRPS1, CEBPA, MED23, MEN1, FOXH1, TBX5, SP1, VDR, OVOL1, SOX17, MAFA, SOX14, FOXN1, MEOX1, PRDM16, TP53, EBF3, TBX18, HMGA1, ZEB2, TAF1C, LHX1, TAF1B, CDX1, MYC, BTG2, PAX6, GRHL2, ZNF217, PPRC1, RBL1, PAX4, MLLT3, NCOA4, ZIC3, GLIS1, HOXA13, LCOR, HOXD3, PAX8, AIRE, FOXD1, SP3, ATF3, YAP1, HDAC3, TP63, SMARCD1, KLF11, ZNF184, SIM1, NRF1, AIP

Column: 12943_2023_1892_MOESM2_ESM.xlsx-LUAD_vs_LUSC_Bulk-RNA_seq_DEG-Differentially_expressed_genes_LUAD_vs_LUSC_TCGA
Caption: To investigate the role of USP13 in the 3q**2**  Additional file 2: Table S2
Genes (1072): SKP2, TRPA1, GAGE2C, C5AR2, SLC14A2, TM4SF5, NPTX1, IL24, SIX6, F5, RGS17, ADGRG2, NRG1, KCNA1, FETUB, CACNG3, DPF1, VIT, CYP17A1, SPRR3, GUCA2B, HOXB13, COL4A5, SLC18A2, PHGDH, KCNJ1, SLC43A3, OCA2, TSPAN8, NRCAM, OR7C1, CNTN6, MAG, NSG1, GIPR, MMP15, FOXL2, HABP2, SSTR4, CA5A, SCN2A, NR0B2, GSTM3, ATP4B, EN2, SLITRK3, APOBEC1, PFN2, HOXA13, HLA-DQB2, SFTPC, NPY2R, FEZ1, ADAM29, MYRF, ATP12A, STBD1, LPAR3, NSG2, SMCP, GPC1, PRND, DSG3, GJA1, AMHR2, HSPA4L, EPHB6, EPHA8, PLA2G1B, TGM4, ADH7, ITGB3, DLX6, CDH15, GPC3, WSCD2, RYR3, ADARB2, HS3ST4, GPX2, COL7A1, KCNN4, CLCNKB, HAVCR1, LIMCH1, UGT2B11, C8B, SPRR2E, UPK3A, SOX21, DNALI1, ASCL1, SSX1, ADH6, CLDN9, SNCB, KRT7, SEMA3B, QPCT, COL19A1, JAG1, SERPIND1, SORCS3, SOSTDC1, H2BC9, CHIA, TSPAN4, C3, NKX2-2, EPHA7, KCNK5, CA12, PAEP, AQP5, PPP2R2C, LRRTM2, FOXN1, ITPKA, CAPN9, MORC1, CPA4, LMTK1, SULT1E1, ORM2, DDC, OLFM1, LIN7A, SERPINA5, FUT9, PTPRZ1, NOG, ORM1, PON3, CCL17, TSBP1, TFPI, CASR, VIL1, AGT, SPRR2B, AMY2A, SPRR2A, PTGR1, POU3F1, IRF6, DSC3, ABCC5, DIO1, HBA1, FOXD1, PTDSS1, ADD2, TM4SF4, SERPINB10, FST, C22orf31, RAPGEFL1, TAS2R38, MMP24, GRK1, CALB2, CLDN16, HRG, KCNJ3, SLC39A2, AFP, KRT16, IRX4, LGALS4, LPIN2, SERPINB7, SGK1, CNTFR, CPM, EPOR, TREH, TNNC2, CTSE, CHRM3, SLC17A3, LGR5, DNAH5, SLC16A4, SLC6A2, SLC30A2, GPNMB, S100A2, ARL4D, GSTA1, TRDN, NOS2, ABCA3, DYNC1I1, SMO, CHAD, CRYM, FOXB1, RASSF9, TOX3, SPP2, HHLA2, AMBP, OBP2A, HNF1B, KRT84, CACNA2D1, CD1E, ZIC1, MBIP, HTR7, TLX1, MBL2, RBP2, HEY1, GABRE, ALPG, COBL, RGN, VAX1, TINAG, MALL, RP1, KRT14, ST8SIA2, IRS4, SH3GL3, MMP1, KRT37, CRP, KRT1, OR10A3, HPGD, MT1A, TNNT3, CES1, SCN7A, ARSF, GSTM1, PAX1, ANKRD2, LAMB4, NTRK2, MMP20, NINJ2, ITIH2, FAM178B, SERPINA4, NPC1L1, CALCR, GJB1, ENPP3, FKBP6, CYP3A4, VSX1, TRPM1, KRT4, CSTA, KIAA1549L, DDAH1, AQP4, GABRA1, ABCC6, PTPRN2, FOXE1, IL17C, SSX2, ERBB3, CRIP2, DPP4, ACOX2, TKTL1, SLC2A1, GUCA2A, SELENBP1, GABBR2, AZU1, PGF, IL20, GABRG1, RASGRF1, GHR, RFC4, RIMS2, LY6D, WFDC2, CTNNA2, KRT9, GPA33, CNGA3, DCX, CYB5A, CYP2B6, GPR12, FABP5, NKX2-1, KCNK3, TLX3, POLQ, NPPC, SYNGR1, ALOX15B, RASD1, CYP2A6, AIPL1, PRSS50, CAPN5, FGFR2, S100A12, NLGN4Y, DAB1, FAIM2, TMEM158, CDH12, ABCB4, HHLA1, DMRT2, SYT7, SHOX2, SLC5A5, SLC5A2, FRRS1L, HOXC8, MAGEA11, SCTR, FJX1, TFPI2, COLGALT2, ROS1, DHRS2, LGALS7, EDDM3A, PDK4, SLC6A3, SPOCK3, CDH9, PTPRS, NEUROG1, PTH2R, DCDC2, F11, COL4A6, AMY2B, AQP6, IVL, FXYD3, CASP14, HOXA7, ADH1B, PADI3, CALY, HOXD10, FOXI1, CRYAB, LGSN, HPN, CLCA2, SMPDL3B, CD1C, ME3, WNT6, HCAR3, PI3, FAXDC2, MGAT4C, GJB5, CD207, NRP1, NECTIN1, SERPINB13, NFE2, SLC3A1, PNMT, SLC6A8, PAX2, CCL13, TP73, EPHB1, SLC22A3, AHCYL2, CLDN17, SOX15, PTGER2, NMNAT2, RHOBTB2, SLC7A8, CXCL5, EN1, CDKL2, SERPINB5, PSCA, GJB6, MB, APOH, PSAT1, GDF5, SLC16A1, COL17A1, KCNC1, TRIM10, PTN, FAM135B, NPBWR1, KRT5, KRT2, SGK2, CACNA2D2, CIDEA, KRT85, TFAP2A, GABRA3, RBP1, CHST2, ITGA6, VIPR2, SLC28A2, GABRG3, CLDN20, TUBA3C, GLI1, GABRG2, H3C2, HTR1B, DLX5, FOLR1, OR1J4, CYP4F3, CFHR1, FAM149A, VSNL1, FBN2, SLC1A7, VNN1, HSPB3, REG1A, ATP1B3, PLCH1, ARG1, XG, MPPED1, HNF4A, GOLM1, SCN4A, KRT18, PLCH2, OGN, BMP5, LMO7, TFAP2B, DSC1, IGFBP2, AZGP1, LRP2, HOXA9, HCRTR2, F2RL2, BNC1, PTHLH, EPHB3, PKP1, FABP3, IL1RN, SOX2, GPRC5A, CDH17, CNMD, FMO3, PAK3, PRTN3, APOBEC2, NHERF1, GRM4, UCN, KRT33B, ALPP, B3GNT3, CGA, TNFRSF10C, ARRB1, LRP4, ICAM1, CDH16, ADCY8, COL4A3, PGC, ASTN1, HSD17B3, MCC, SLC7A9, LYPD3, OTX2, HCN4, NHLH2, TGM1, OAZ3, SOST, ITGA9, TBX15, MLLT11, MYOD1, CLDN6, FGF20, PDPN, OTX1, CPB2, STATH, DSG1, ADGRL3, DNAH11, REN, IL12RB2, LPA, RNASE1, CFHR4, HOXD13, NCAN, PAX3, PLAAT3, PRODH, EMX1, RGS6, HOXD11, KRT38, FGF12, PARM1, NAPSA, HTR3A, ADORA1, SFRP1, ZFR2, SERPINA1, CAV3, INSL4, PTPRD, CLDN3, GLRA2, RHCG, NOX1, KRT34, SNCAIP, IL36RN, AGRP, ENDOU, CHRNB2, SCGN, GLP2R, S100A4, CSF3R, WASF1, TFF3, APOA2, ADAM23, PDE1C, GAGE4, SERPINB4, SYNE1, HAND2, SALL3, CDA, PHEX, SNTB1, CYP2S1, NR5A1, OXGR1, LPL, CPAMD8, G6PC1, KCNK2, DLX1, PSG9, CPA2, SERPINB3, PDE4C, KRT6B, IL36B, HOXD12, CLCA4, KCNQ3, C5, CYP3A5, HGFAC, CPN1, NEFM, MYBPH, LMO1, ALOX12B, S100A8, HOXA11, PLA1A, TCP11, CRNN, UGT2B4, SNCG, CLDN1, DLC1, KRT75, WNT5A, BPIFA1, BMP7, FCER1A, ASB4, IL37, AGR2, NEUROD1, GJA3, CRLF1, MGLL, TYR, GPR35, SNCA, MAGEA1, SV2B, ENO3, FOXJ1, MMP10, EFNB1, MMP3, PRAME, ADRA1B, SLC6A14, DKK4, AKR7A3, MYB, LHCGR, ICA1, CCNA1, SCGB2A1, HYAL1, KCNK7, IBSP, ALOX12, DST, WNT11, H2BC3, AP3B2, CLCNKA, SFN, COL9A3, TTR, SLC13A2, CACNA1D, SOX1, CFB, CRIPTO3, MARK1, ZAN, KLK10, BAIAP3, WNT2B, GALNT8, MSLN, PENK, GCNT3, AHSG, PNMA2, HOXD1, EDAR, CDH8, STC2, NPR3, MKRN3, GLI2, PMP2, CLCA1, SPRR2F, CSF2, P2RY1, HAS3, GPD1, ZNF208, ELOA2, SPTB, VSIG2, KISS1, ANXA13, C4BPA, H2BC14, PIGR, GABRR1, HPGDS, MN1, APOC3, SPRR1A, GJB2, UGT2A1, TFDP3, CEL, GDF15, FGB, WNT7B, ACHE, HTR4, DMGDH, CDH13, PLA2R1, SRY, SERPINB2, AKR1C4, TNXB, SPRR1B, CRIP1, GDNF, SST, BCHE, CKM, TMPRSS11D, HMGCS2, TP63, CCL27, NHERF2, PGA5, SIX3, H3C8, CCL26, OVGP1, FOXA2, CISH, NELL2, NR1H4, CYB5R2, SLC13A4, SLC1A4, GAST, CEACAM5, AQP1, FRMPD4, FOXA3, MOBP, IGFBP1, ALDH3B1, CKMT2, ATRNL1, BAAT, S100A5, CHRNA4, GCKR, ATP4A, ABCC1, MPPED2, PAX6, MST1R, UCP1, HGD, CTNND2, MUC6, KCNG2, RGS7, FMO5, DNAH17, SLC4A4, SLC34A2, TPO, ARHGEF4, ADRA2A, A1CF, IL4, NGFR, FSCN1, TJP3, THPO, TFF2, BICD2, HCAR1, LCT, SLC4A8, PCP4, KCNG1, TGM3, PRSS21, ADRA2B, SH3BP1, SLC2A2, KRT13, CELSR2, CRYBB3, SIAH2, ALOX15, GLP1R, FBP1, TFF1, KRT31, GNG11, SERPINE2, USH1C, CCL15, SLCO1A2, SFTPD, DCC, AQP7, PRB4, NRN1, ICAM4, IHH, TSPAN12, IL1A, IGF2BP2, KCNH1, NRXN1, GAL3ST1, ADRA2C, KIF13B, SLC7A2, DSP, HMX2, RAMP1, IGFALS, KRT6A, ST3GAL5, DUSP9, PPP2R2B, NOS1, SRMS, DRD2, WNT16, HAP1, ALDOB, CSRP2, C4BPB, SNAI2, FLG, HAND1, TCF21, CALCA, CHRNA7, CD55, GNA14, TNFSF15, PCSK2, DLX2, TMSB15A, PRG2, ADCY2, GCGR, FGF9, IL1R2, RAB3B, DSPP, KRT82, RPL3L, ENAM, CST6, ATP8A1, CLC, TPD52L1, B3GAT1, CITED2, COX6A2, AQP2, PON1, NRAP, HSD17B6, SULT1A2, DPYSL4, TBXT, TNNC1, S100A9, LHX2, KLK2, RDH16, AFF2, MYH15, FZD10, RORC, FAT2, KCNB2, PLA2G10, SPDEF, UGT2B15, RPH3AL, DEFB1, APOD, EREG, FGA, DMRT1, ST6GALNAC2, CST5, TCF15, EMX2, TTC39A, HMGCS1, RND1, KCNC2, S100A7, PKIB, CALML3, TFRC, QSOX1, RNASE4, LTK, OPRD1, ELANE, POMC, FGG, NPY, TAC1, OLFM4, MARCO, ATP11A, RFPL1, FGF18, OPCML, CELF3, HAL, AVPR1B, NXPH4, DAAM2, MEP1A, KCNQ2, DGKG, PLEKHA6, QPRT, RPS6KA2, CLDN2, DUSP4, MAGEB2, XAGE1B, KRT36, GRIA2, SPRR2G, SPRR2D, CNTN2, KCNJ4, PCSK1N, KRT17, HTR2C, OXT, SPINK1, MAGEA4, VGF, GCG, PRG4, GAL, PRLHR, SLC18A3, IL36A, CYP1A1, F2, MSC, TCHH, SOX10, C1QL1, CLDN18, DMP1, FABP7, COL4A4, TMEM59L, MYRIP, TRIM31, ART1, CRISP2, ABCC3, SFTPB, INHA, SULT1C2, ZP2, ACSM3, XAGE2, ARTN, CDC45, ALDH3B2, CNTNAP2, CTSV, GSTM2, STAR, GPR26, SORBS2, FGFBP1, BIRC3, PDX1, KRT15, CIT, G0S2, SLC1A6, ARPP21, SPINK4, RRAD, NEUROD2, MNX1, B3GALT1, STXBP5L, NLGN1, BHMT2, KIAA0408, DEFB4A, NTS, CACNA1B, KDR, GPR39, FSCN2, ZBTB16, HNF1A, FGF3, GATA4, H3C7, OR7A5, S100P, PSG5, TRIM29, ENPP4, MUC1, AVPR2, AMY1A, CPS1, FGF19, CHRNB4, CALB1, CEACAM4, ZIC2, NKX2-5, NT5E, ALPI, TNFSF18, DSC2, MRC1, ALDH3A1, TGM5, CYP4F2, C8A, ARSL, ESRRB, GAGE1, TG, CD1B, UPK1B, WNT10B, KRT23, CNTN1, FZD7, PPBP, ANXA8L1, CD9, IL19, CEACAM8, SCEL, ALDH1A1, CP, ERN2, FOLH1, PHOX2B, SEMG2, LEFTY2, PSG4, CYP4B1, EEF1A2, CNNM1, MAGEC1, GFRA3, KRT76, RAP1GAP, PGM5, KRT33A, POU3F4, LTB4R, ACSL5, CYP26A1, PCYT1B, HMX1, FOXE3, GABRA5, INSL6, CYP21A2, GP2, TMPRSS2, FGL1, PRKX, GPR50, PITX1, CEACAM6, HTR1E, C6orf15, ANG, TPTE, SSX5
